Paper: PMC9177779
Source: Rummagene, which extracts columns of genes from supplementary tables. Genes are given as human symbols even where the study used another organism, and not in the table's order.

Column: cir-21-0804_supplementary_table_s3_supps3.xlsx-A_Mutations-HumGene
Caption: Click here for additional data file
Genes (221): ABL2, ACVR1, AFF1, AFF3, AFF4, AKAP9, AKT3, AMER1, ANK1, APC, ARHGAP26, ARHGAP5, ARHGEF10, ARID1A, ARID2, ASPSCR1, ATM, ATP1A1, ATR, BCL10, BCL9, BCL9L, BCORL1, BCR, BRAF, BRCA2, BRD4, CACNA1D, CALR, CASP3, CBL, CBLB, CCDC6, CD274, CDC73, CDK12, CEBPA, CHD2, CIC, CIITA, CLIP1, CLTC, COL3A1, CPEB3, CREB3L2, CREBBP, CRTC1, CSF1R, CSF3R, CTCF, CTNNB1, CTNND1, CXCR4, CYLD, DAXX, DCC, DDR2, DDX10, DDX6, DGCR8, DICER1, DNM2, DROSHA, EBF1, EIF3E, EP300, EPHA3, EPHA7, ERBB3, ERC1, ERCC2, ESR1, ETV1, EXT2, FANCA, FANCC, FAT1, FAT3, FAT4, FBXO11, FGFR3, FKBP9, FLNA, FLT4, FOXA1, FOXO4, GATA2, GLI1, GNAQ, GOPC, HIF1A, HOOK3, HRAS, IDH2, IL21R, ISX, ITGAV, JAK3, JUN, KAT6B, KDR, KLF4, KLF6, KTN1, LCK, LMNA, MAFB, MAP2K2, MAP3K13, MDM4, MECOM, MED12, MEN1, MITF, MLF1, MLLT1, MN1, MSH2, MUC1, MUC16, MUTYH, MYH11, N4BP2, NACA, NCOA1, NCOA4, NCOR2, NF2, NOTCH1, NRAS, NRG1, NUMA1, PAFAH1B2, PALB2, PATZ1, PBRM1, PCM1, PDE4DIP, PDGFRA, PICALM, PIK3CA, PIK3R1, PKN3, PLCG1, PMS2, POLD1, POLG, POLQ, PPFIBP1, PPM1D, PPP6C, PRCC, PRDM2, PREX2, PRF1, PRKAR1A, PTEN, PTPN13, PTPRB, PTPRC, PTPRD, PTPRK, RABEP1, RANBP2, RARA, RBM10, RECQL4, RET, RHOA, RNF213, RNF43, ROBO2, ROS1, SALL4, SDC4, SDHA, SETD2, SF3B1, SFPQ, SHTN1, SIRPA, SMARCA4, SMARCE1, SND1, SNX29, SPECC1, SRC, SS18, SS18L1, STAG1, STAT5B, STRN, SYK, TAL2, TBL1XR1, TBX3, TCF3, TCL1A, TERT, TFG, TFPT, THRAP3, TLX1, TMPRSS2, TNC, TP53, TPR, TRIM27, TRIM33, TRIP11, TSC2, TSHR, USP44, USP6, VAV1, WRN, ZCCHC8, ZMYM3, ZNF384, ZNF521, ZRSR2
